Paper: PMC4436309
Gene lists read by software from the paper's tables and supplementary files (Rummagene). Names were converted to human gene symbols, whatever the organism studied; row order is not kept.

Column: pone.0127322.s001.docx-2-Landmark_no
Caption: 1 YO, 2 YO, and 3 YO were provided in Table A in the **S1 Appendix**  Principal Component Analysis (PCA) method and Tables A-D.(DOCX)  Click here for additional data file
Genes (17): RPS28, RPS20, RPS24, RPS27, RPS19, RPS26, RPS15, HTR1E, FAU, RPS17, RPS18, RPS16, RPS13, RPS23, RPS21, RPS29, RPS25
